Paper: PMC9357221 (part 2 of 2)
Gene lists read by software from the paper's tables and supplementary files (Rummagene). Names were converted to human gene symbols, whatever the organism studied; row order is not kept.

Column: IMCB-100-562-s009.xlsx-H3K4me3_Differentially_Bound-Unnamed_18
Caption: We have previously demonstrated that monocytes gained promoter‐site H**3**  Click here for additional data file
Genes (2419): CREB5, TMEM242, TGOLN2, PLD6, SP5, RPL13, MEX3D, ALS2CL, CFAP300, ADAMTS13, MYOM2, ACTL9, C16orf78, FAM110C, ZFP14, BEST1, MITF, COX4I2, PIEZO2, DMAC1, SETBP1, ADD2, EFCAB13, ZCCHC8, HDAC9, DEUP1, PRR36, CTSW, GPR15LG, PRKAR1B, CHD2, DDX18, PWWP2B, ANKS1A, PPP5C, TFPI2, RASSF1, RHBDF2, NFYB, IL21R, KCNF1, CYP2R1, PDGFC, PSMA8, CD84, HLCS, PNPLA6, ZNF773, MAP4K4, PIGV, SDF2L1, ZNF575, ARHGEF18, TMEM214, FBN1, DLX5, BICRAL, ERRFI1, STK33, IGFBP7, CALCRL, ZNF569, C2CD4A, PLA2G2F, ILRUN, MCOLN1, NQO2, ZNF706, NUDT19, SEMA3C, PTX3, PLA2R1, FAM117A, RCAN3, ATF3, MBD5, PKP1, ADRA1B, KLHL31, STAT2, IL6ST, LZTS1, SGO2, TMEM62, AKAP12, POU4F1, BARHL2, IKZF2, SPTBN4, USP35, UTP14A, PPP1R3E, GGT7, C1QL4, DBH, NDRG4, ZYG11B, CLSTN2, TEX13C, CERK, TESK1, RPL34, GYPE, PTGS2, SP3, UBE2S, AMPD3, HMGCL, LIFR, EEF1AKMT1, CSRP2, QRFPR, TSPEAR, GATA3, FBXW2, PLAAT2, DAB1, ATP5PF, ZNF416, C22orf42, RNF150, CCT8L2, FSTL1, USP36, RAPGEF5, TMEM45B, MAMDC2, ZNF213, GNG11, THNSL1, ZFP69, GCGR, NDST3, NPAS1, MADCAM1, LRRN3, INPP1, MTSS2, RPTN, YJU2B, EMD, IFNL3, ZPBP, ST18, ALOXE3, RAB31, RGL4, GGT1, GSE1, CAMK1, PIK3IP1, HBEGF, SDC2, MCTP1, TMPRSS2, SHC2, CTDP1, DCLK3, NRN1, BEX5, ZSCAN10, SERPINB6, RPP40, TNFRSF10A, CTLA4, ADGRB1, CFAP44, ZNF667, TSTD2, FCRLB, REC8, TADA1, ATP5PO, TMEM184B, SCN7A, HNF4G, TMCO5A, GGN, GLI3, AGBL4, GPR3, WNT7A, RCBTB2, ZNF177, SLC44A1, GNA14, PVR, UBAC2, NRG1, BARX2, METTL24, INSIG1, ANKRD65, MFGE8, ZNF418, LETM1, MYH9, MVP, FGFRL1, CLMP, URB1, EBF4, KDM2A, RBBP7, BRD1, IFI44, NFKBIA, DAD1, BLOC1S5, STK32B, PGBD2, AKR1E2, PTK7, LONRF2, COTL1, SH2B3, LARGE1, TRNP1, GSX2, CHSY3, ROR2, PABPC1, PPP4R3A, DYNLT5, CEP97, JPT2, UST, EHHADH, CCR7, DAGLB, COQ8A, HFM1, RPS19BP1, FTCD, MARCHF4, TSKU, CYRIB, FKBP5, ST3GAL6, RAB6B, KIF5C, MTIF3, SPOCK3, ALOX12B, PRR29, C1R, OSM, CLDN10, WIPI2, GABRB1, ZHX2, CIRBP, LPIN1, CYP4F2, N4BP3, ASPG, CD99, SYT3, CRLF3, VDR, TNFRSF18, SCMH1, FAM171B, PPIL1, CYP2A6, HSPA6, AGAP3, RIN2, EGFLAM, WWC1, AP5Z1, NUAK2, SEPTIN9, TMEM92, EREG, TUSC3, TUBA3E, MMP16, BST2, GPM6A, ZC3HAV1, ARHGEF3, VGLL4, TSHZ2, CHST11, DACH1, CLIP3, LENG1, KCNK4, CST3, FRZB, EDIL3, NFIX, DMRT2, IFTAP, SLC22A16, MPPED2, NAALADL1, NTRK3, SLC22A31, PLEKHA6, FAT3, ARHGEF19, TTYH1, FBRSL1, DISP2, PLCB4, TRIQK, CCKBR, SPINT1, TMEM178B, MRPL45, DEPDC1B, SLC7A9, NEFL, TLE2, PILRB, LHX5, SOX5, CCNB1, C4orf36, TTBK1, BLM, CCDC170, SWAP70, LRRK2, HSPA2, EPHB4, RNF217, LRP1B, GLMN, RNF44, ADAP2, MYO10, BDH1, TMED5, IL7R, ICAM5, PARVB, PMM1, BCAN, RASSF6, PTPRO, PXDN, PAPOLA, ARRB2, SLC16A9, HELQ, RAB36, LDLRAD3, MAD1L1, RMI2, EGFL6, GRIN2D, LGI4, GSG1, TPT1, RPN1, RAB38, C1GALT1, CFAP69, PKDCC, VCAN, LRP1, NR2F2, CIB1, MDFI, HMOX2, LHX9, HDAC5, LFNG, MPP7, FAM178B, RNF8, BAIAP2L1, ZNF541, LGALS1, ANGEL1, EVA1A, GPR157, TP73, WFDC2, AURKB, EGLN3, DLG2, IL9R, FOXP4, DLEU7, PTPN5, EXOSC2, CALY, PCBP3, DHX32, AR, MET, CUTA, PAWR, ARMC1, PAX7, NR5A2, PDLIM1, PCDH9, RANBP3, RGS6, OTOS, COL1A1, MLXIP, ABTB2, LRP12, SVIL, PRR15, CACNA2D1, USP18, JAK3, NHSL3, NCR2, RSAD1, EXOC3L4, GNA15, RGS9, SP140L, SULF2, PIK3R1, IFFO2, SLC47A1, ABR, DHH, CD55, PEX5L, CBR4, DKK2, PHYHD1, RPL36A, SULF1, KIF2C, COL1A2, B3GNT3, CALCA, TIAM2, SLC9A2, EBF3, RPL8, RASSF3, C14orf132, CHD9, HSPBAP1, CCDC61, PTCH2, ZNF470, ZNF415, ARID5B, LMTK3, ARRDC2, RD3, TPGS1, DMKN, GNAI1, LTBP4, NFIA, ACIN1, FGF14, FNBP1L, CREB3, RHOBTB1, SEPHS1, TOX, SLC9A1, C8orf58, POU3F3, PROSER2, TMEFF1, CTBS, AHRR, DIDO1, ZBTB7B, GOLIM4, KIAA1328, CDC27, NT5C1A, PODN, MIIP, ZC3H12C, SLC38A6, REM2, BAIAP2, AP2A1, SEC22A, CYTIP, HDAC4, HEYL, LRRC8A, SCARF1, PIEZO1, PTPRU, AGTRAP, LDHD, UBE2K, ZNF567, PEBP1, GZMA, CALML4, AUTS2, CDKN1C, MAP3K4, DHX58, DOCK1, CPXM1, TOX2, ALLC, NETO1, BIRC5, SERP2, WDR74, TESMIN, TUSC1, REG4, MAGI1, HLA-E, VANGL1, DNAH11, POTEG, HCRTR1, GPR39, FGF9, SLC18A2, MAP2K2, APOL2, RIPOR2, CCDC63, CDH15, MTHFD1L, PELI2, ABCA3, EN1, ZNF616, AASS, PARK7, PCSK1N, ALG6, LAMA1, SNX21, AP3M2, HUNK, KIRREL1, SERPINE2, CDC25C, SPAG4, MEDAG, DUOXA2, PARD3, LINS1, PRRT1, ARHGAP31, BTRC, PRDM14, IQCJ-SCHIP1, SLC7A8, RIMBP2, TXNRD2, OSBP2, GPR171, PDE4D, DENND2C, LRRC41, CRELD1, LIMCH1, EIF1, ZNF473, SLX9, ADM, TEAD2, MAN1C1, LTBP1, WRAP73, C14orf93, CGNL1, GNG12, NIPA1, H2BC26, CASP2, GPR148, ESRRG, MAP1A, SMN1, CNOT1, LCP2, RASSF8, ARTN, GRB14, TNFRSF9, ATXN1L, ZCCHC12, OTX1, TDRKH, SMPD3, KBTBD12, SP140, ACP7, FAM117B, HK1, SPMIP8, PEPD, STOX2, CCNA2, DCTN3, CCNJL, BSG, ZNF483, GALNT18, CDCA7L, FAR2, CRTAC1, MSN, ZNF831, SUMO3, MCAM, RAI2, P3H2, HNRNPUL1, FYN, TTC28, SLC47A2, LRRD1, EFNB1, IL18BP, CCDC184, RBMS3, CABIN1, PPM1L, SORL1, LPCAT1, FBN2, GPX5, TNFRSF10C, GFRA1, AXIN2, EMILIN3, PIANP, MTSS1, NXPH4, SNX29, PDCD5, KLF13, MESP1, ISYNA1, LGMN, PRXL2C, DPYS, STAU1, COMMD5, FARP2, OXT, CNOT6L, GAS7, KCNJ8, NKX2-3, ATP7A, MGAT3, TFAP2E, ZNF891, ARRDC4, ST6GAL1, BTN3A2, TMCC2, BEX3, TBC1D4, CCDC183, BORCS6, SLC22A4, RASA3, CFTR, CPAMD8, C10orf67, MTHFR, GPR146, SLITRK5, FHIP2B, DCDC2, STAG3, VAPA, LBH, TRIM43, EXT1, DNAJB1, CCDC174, PALLD, MYCN, GBP5, ATP2B3, ZFAT, CPNE9, ANGPTL2, TMEM97, MRC2, SDC3, TRPC1, CEBPA, CNTNAP1, DUSP23, PACSIN1, CSGALNACT1, RGS12, MT1F, ERG, S100P, LRP8, NFATC1, SESTD1, UBXN4, ANKS1B, DPY19L2, RIC3, ZFPM2, DUSP4, TIMP1, SH3GL2, IL16, OR4N4, ELFN1, PLCG2, WAPL, CCR10, SYNJ2, PINLYP, NLGN1, CBX8, HSPB8, PLXDC2, CLDN23, HELT, SATB2, ZNF311, TIMM10, ARHGAP42, VCP, OSTM1, TJP3, LEF1, PLXND1, CES3, AMPH, NBEA, KLF5, YBX3, ENPP6, HDAC7, CACNA1I, TRAF1, LIAT1, DLG5, BRSK2, BTC, FBLN7, BAZ2B, CMYA5, MAPRE3, ZBTB7C, PTPRD, ZNF609, HASPIN, NHERF2, ZNF546, THBS1, RRN3, VAMP1, MEI1, PDE6G, NEK6, MFSD2B, ZNF248, COL12A1, COPB2, DRC4, LGR6, EVI5L, NRTN, RFX4, ADAMTSL5, CYC1, AMN, ACSM6, CACNA1H, VAV2, WDR31, RIN3, EFHC1, PLD1, NPBWR2, GRID2IP, RIN1, PRPH, GBX2, SAP30, UBE3C, ADAM23, ZNF211, ZBTB43, TRIP6, FBXL16, USP4, ZIM2, SAG, DOCK9, NUP35, RNF122, LASP1NB, LGR5, PLCB3, SH2D6, SLC12A6, ARFGAP2, PLEKHG3, CELF2, ZNF610, TRIP10, PIP5K1B, GPSM3, SFRP4, TBX4, FMN1, SLC1A3, TCAF1, GRIN2C, REEP6, OSBPL7, KCTD1, FOXP1, PRKCH, TET2, KCNT2, LNX2, NOVA1, KCNC3, SP100, JAKMIP3, DNAJB6, DLEC1, HOOK3, CDADC1, EOMES, MEAF6, RAB6C, ZNF462, DAND5, PRELID2, LY9, CPEB4, TP53I3, KCNIP2, ZNF557, SOX11, OR6S1, LYPD6B, ZNF468, PTCH1, DBX1, ELAVL4, RPL36, ETNK2, C12orf57, RABEPK, ROBO1, CHRDL1, CBR3, NCALD, LDLRAP1, DCSTAMP, PON2, ASMTL, HHIP, ZNF605, GAR1, ZNF429, PLXNA1, FOXN4, LEPROTL1, SLA, PIN1, GATD3, RSPH14, CENPC, ZNF141, MGLL, SIPA1L3, PTPN14, ALDH1A3, ZBTB16, RPS3, NAP1L2, CHMP3, ITPA, ABCB7, CFAP20, TNFAIP8, ODAD1, PRLHR, EPHA4, SLC4A5, H2AC16, KRT19, MBIP, EBLN1, RASGEF1A, PPP2R2B, TESC, UPK1B, C9orf40, UBA3, COL6A2, ZNF501, ZNF790, ARID3A, MPP2, TRIL, KDM8, E2F7, TRAM1L1, TMEM9, SLC25A12, CALCOCO1, CREB3L1, LRRC2, IFNGR2, PPOX, PIP5KL1, SOX6, ENDOD1, PTK2, P2RY1, PABPC4L, GLS2, LHX8, ZNF71, TSLIG3C, HLA-DPB1, PPP1R3G, SLC35E1, CRISPLD1, KIAA0513, FGG, COL24A1, PON1, DNAJC5B, EEIG1, SH3PXD2A, LONRF3, AIP, USP20, ZSWIM2, SLC7A11, TPM4, COL4A1, TMEM174, KNL1, CDK5R1, FAT1, ZNF48, PCNA, INPP4B, KISS1, TRIM43B, DGKZ, KCNK12, ARHGEF10, GJA10, IL15RA, LRFN1, POM121L2, CHRM1, MOXD1, TACR2, GJA1, TIMP2, RBBP4, SPRY1, EHD1, CWH43, GAL, BCL11B, POU4F2, CD1D, MYMK, POMC, BICDL2, SLC16A11, GTF3C6, POU3F2, TACC1, SLC7A7, GMPPA, MEIS3, CDC42BPB, KLHL29, RGS20, ECHDC3, LACTB2, CARD19, ADSS2, ABT1, ZNF320, SIX2, ZNF716, TIAM1, SLC8A1, PAX8, ASIC4, PIK3R4, MBP, DCAF4, PLK5, VEGFC, ITGA11, EMILIN2, MICU3, DYNC1I1, TMEM126A, PLET1, NBPF15, SPECC1, CARD8, KLHL8, NFIL3, CNR2, INTS4, RFLNA, NOTCH3, PDIA4, NLRC5, SPINK7, FRG1, KCNQ1, KLF11, SPMIP4, PLEKHB1, BCAR3, ZNF35, GP6, SYNDIG1, ZNF112, CUEDC1, CDK13, ZNF487, MIER1, CYP26B1, DACH2, CA4, IRS4, PCDH12, ADORA2A, ZMIZ1, HPSE, ZNF273, KDM2B, RPL12, NRXN2, FTCDNL1, SLC7A4, INTU, TMEM250, CCN6, GALNT14, ZNF665, UNC45B, USP32, RGMA, TIPE3, GTF3A, MRFAP1, ARPC4, VRK1, LY86, NUCB2, EMX2, GUCY2D, GGACT, F3, RPS6KA2, PBK, SLC4A4, TENT5C, HTRA1, BUB1B, ZNF608, PPP2R3B, NLGN4X, COQ2, BTN2A2, MSTO1, SARM1, ETV1, FGF20, TRIM14, SIMC1, SEMA3B, CRBN, COLGALT1, PKIB, TSC22D1, FGF11, SOCS3, ZNF7, RNASE12, TC2N, KLF10, MTHFD2L, AMER3, PLB1, LENG9, CDCA7, BARX1, TULP2, ATP6V1G1, PCMT1, ENPP7, PTPRJ, NR3C2, B4GALNT2, STK32C, SUCLA2, TMOD1, ICE2, GUCY1B1, LAMA4, ANKH, RAMP1, ADORA3, ODC1, PRR14, MAFA, RNF223, BTBD3, RGS10, PTGR3, SELENOP, PDLIM3, PIK3R3, DPYSL4, HTATIP2, PVRIG, ZNF678, KMT5C, ASNS, ZNF493, ATOH1, LRIF1, EPHA3, FNDC10, LRRC73, ZSCAN18, FRY, CD101, ARHGEF4, GPR135, TP53TG5, FAM24B, RAPGEF4, ADAM8, ZNF350, SLFN12L, MRGPRF, CYBRD1, ARPP21, ZNF284, NPRL3, ZBP1, PLK2, LBHD1, UBASH3B, MGA, RAB4A, PLXNC1, ASXL2, SLC35G1, AMOTL1, PAX3, PLA2G4A, SIK1, GPRASP1, MMP2, PRXL2B, MME, TBX15, IL1R1, GUCY1A1, CPVL, NAPSA, FHIT, TMEM221, EVI5, FADS3, ADAMTS17, ZC3H11A, GTSF1L, TBK1, CIART, MEF2C, AFAP1L1, ZNF502, PLPP3, SRF, TSLIG2, DHTKD1, UBE2D2, LRRN2, ESYT2, SORBS3, LRRC43, FLT1, RUNX2, TPX2, TLR10, PTGIR, DCAF15, TSSK6, ACOXL, HLA-G, ZMYND8, RAB2A, LMAN2, WT1, MNAT1, PPFIA3, ZNF808, DIP2C, PITPNC1, TSPO, SON, NBPF10, SKI, F5, NAT2, ZNF730, NFASC, MDM4, LGR4, RPL35, NRAS, TMEM278, ZNF565, TIMP3, ROR1, COX6B2, ZNF263, CKLF-CMTM1, TONSL, UBAC1, HNRNPH1, PRTG, EFNB2, ATP6AP2, CD7, POU2F1, CXXC5, ADCY9, PTPN13, ZNF83, CABCOCO1, DDAH1, RPL24, RADIL, RPS6KA5, CLIC5, S100Z, ZBTB8A, ZC3H12D, CCDC149, CFAP97, TAF1B, TTI1, PLSCR4, FOS, CFAP45, PLEKHA5, ST3GAL4, GTPBP8, SYCP1, TBC1D9, LBX1, RAB3C, ARL14EP, PHLDB1, FAM184A, MAL, CLINT1, CBFA2T3, IFITM1, RHEB, NME8, IGLL5, CFD, MRPS23, MMUT, NDRG2, CASZ1, ANKRD7, ADRB2, ZNF729, CEP135, FOXK1, SSH3, ZNF135, ZNF267, ZNF660, WDR46, STX1B, PRDM16, RNF220, H1-10, DNAJC6, ITGB2, RNF175, ISG20, ACTG1, PLCXD1, ATP8B2, IST1, MED25, SLC30A3, PPARG, CBX4, GDF7, ZFP36, NPR3, IRX3, FAM78A, PTGER4, SERTAD4, WNT11, GRB7, ADAMTS3, CCDC110, ERCC1, FOXD2, ANGPTL6, PEX10, CRIP2, ATXN7L2, ZFP37, PAK6, ABCB9, RAB32, RSBN1, SCARF2, RIPPLY2, WNT5A, FAAP20, AOAH, RNF130, IER5L, ARHGEF25, NAV1, ACSF2, NKX6-3, TCF7, CNST, FSTL4, VWCE, FCHO1, ATP8A2, LPAR5, NYX, CDX2, VGF, MMP28, VASH2, CD40, TRIM17, IRX5, WTIP, SYTL2, SMURF1, CRB2, SLC16A7, KLF2, TRIB1, TBC1D1, PSD2, SYT2, AP1M1, LSR, SNORC, NME9, IGSF9B, CDH4, TAT, SMKR1, FBLN1, ALPK1, TNFRSF21, NDC80, CYB561, RGL1, PPM1K, SFXN5, PLLP, TRAF2, MXI1, PLEKHG2, EPOR, SIM2, PLXNA4, MMD2, FERMT1, MKI67, DENND3, INAFM1, CCND3, SCD, HAPLN1, IPO8, HSPB7, NR4A3, GRM2, ZNF287, TRIM27, IRF2BP1, ARFGAP1, KDM1A, SEC14L5, TMEM42, PNMT, GLB1L2, C1orf115, SCOC, TOB1, SOX17, DRD5, PRKAA2, SEPTIN10, MYEOV, JAG2, PTGFRN, HRH1, NOTO, ECE1, PCDH17, MYO1D, ITPRIP, LARP1, PFN3, SLC2A10, DAB2IP, NEURL1B, CARTPT, HRH2, PGCKA1, TAFA1, NHS, DRD1, ANK3, CNKSR3, NEIL3, BEND4, CTDSP2, VWA3A, CD34, CALML3, S100A4, FAM229B, EPPK1, LIME1, CHST15, ADGRG5, ALX1, GCNT4, BRIX1, C1orf21, CPT1C, MMP9, BHLHA9, HMCN1, CAPN3, SAE1, NECTIN2, PLS3, UNKL, CRB3, SMU1, SULT1E1, PACS2, DDIT4, COL27A1, SMIM1, ADGRE2, NT5E, SEC31B, WDFY4, TMUB2, CELF6, SV2B, MAF, C19orf38, GDF6, SASH1, MICOS10, ETV5, SLC16A8, TAL1, TRAPPC9, HTR1F, PLEKHG1, RMP64, ABCG1, BUB1, NSMF, TENT5B, NEURL3, RIC1, RYR3, HS3ST3A1, ZNF518B, DCAF7, CDH22, MFSD2A, FAM168A, BUD13, PDE10A, DCAKD, STAT1, DPYSL5, PITX2, ZNF695, CHRNA3, DHODH, THSD7A, HES1, OSBPL1A, FGFR2, ENOX1, TNFRSF12A, B3GALNT1, TLR5, ZNF850, SLC39A4, ANKRD11, ATP5F1D, PAX5, OR4C46, MAST4, RNF167, THBD, ME3, PTPRK, RXRA, CHURC1, TMEM106B, DHX37, IGF2BP3, IFI6, ENTREP3, KCTD18, RGS3, SART1, CCM2, PRDM7, ZNF613, LMO4, PLXNA2, NTF3, CAMK2N1, SLFN11, LDHB, SH3RF1, UNC119, LTA4H, ST3GAL1, TSPAN9, FTO, GJA3, CTSL, COL4A5, PELO, THRA, INPP5A, NOSIP, CLEC2D, CCDC85A, HSD11B1, ALX4, PHYKPL, SELENOM, MARVELD3, NKX6-2, NDUFV3, FZD1, ZNF234, MRAS, CMSS1, MECOM, DUSP10, PRPF38B, RFPL2, FREM3, PCLAF, MIA3, NEK2, PRR5L, HORMAD2, KCNAB3, IFNL2, ATG9B, SPP2, CATSPERD, SMC4, ZNRF3, GXYLT1, OR1D5, IRF2BP2, SLC7A3, CDH2, CR1L, DEFB109B, RAB40A, FBXO5, MCOLN2, SLIT2, FBXO16, SMOX, CRLF2, MARCHF6, GRTP1, GPRIN2, SLC25A17, STK4, SLC2A4RG, ADAMTS19, MYO15A, S1PR1, DEPDC1, PAPSS2, GOLGA3, PEAK3, JPH1, OTUB1, CIBAR1, APBB2, CHRNB4, RHOB, KCNMB1, HS6ST1, HECTD4, SYK, ATP5IF1, SH3BP4, CXCL1, MAP3K20, RPS7, B4GALNT4, IGSF10, AADAT, ITSN1, CCDC88C, GRIK4, HPGD, PPIF, ZNF274, CD248, OR13G1, CYGB, KIT, PCID2, BAGE3, CETN3, ANKRD53, GSTO2, NOS3, ARHGAP28, ANXA3, CCNA1, KIF21A, TTLL9, NEUROG3, TNFSF10, CCDC33, SPRY2, ZNF564, AGTPBP1, GSTCD, DBNDD1, MRI1, FAM162B, HLA-DRB1, DOCK5, ACTB, ZNF711, CCDC50, YJU2, TNNI2, HELLS, TFPI, PID1, BCL11A, RADX, HOXC4, CIZ1, GNL3L, GTPBP4, NLRP6, WDR11, SMAD1, STK10, SNRPB, TMEM131L, SLIT1, ZNF28, SAP25, HAUS7, TMED10, DBT, FEV, PIK3R6, RAD21L1, SUN5, DNA2, GJC2, FRMD4A, DIPK1B, CAPZB, SAMD4A, PLEKHH2, COL5A1, CDKN2B, GMNC, GNPDA1, SLC25A4, CNN3, TMEM26, MYCBP2, VIPR2, LMNA, RAD54B, IGFBP2, CLDN1, PTMA, AQP12A, VPS53, PDE9A, BICC1, SRRM3, ADAM11, ZFR2, SOX4, H4C8, SCAMP4, CEACAM21, TNFRSF10B, IL2RA, MBNL1, PRDM12, PREX1, RPTOR, WDR45B, ADAMTSL1, BCL2A1, ADRA2A, ZNF8, CYP2E1, CALN1, CFAP144, HDAC1, C14orf180, ZNF574, IKZF5, SRXN1, AGRN, BOK, TRIO, SLFN5, VGLL3, ATR, C19orf73, C19orf18, LPAR1, NAALADL2, CACHD1, ZNRF1, PDE4A, GPD2, SPPL2B, GABRB2, TMEM150C, BAGE, HDDC2, CEP290, AKR1C3, CLIC3, KIF7, CLPTM1L, TMEM272, MT1M, NDUFS6, SCML4, TACR1, ZNF536, PDLIM4, ASB2, CCDC186, ZFHX4, JADE3, FGF19, METTL16, PLPP2, ARL2, MROH6, SMAP2, KCNA6, PTPRG, RRBP1, PTPRB, CELSR3, MUC12, STAT5B, PIK3AP1, BOC, SYNGAP1, SPRED2, RELT, ARHGAP24, ARHGAP45, TMEM200A, ADA, SLC38A11, FAM131A, LUC7L3, CTNNA3, SPRY3, SHCBP1, CLEC3B, HMGA2, GUCY1A2, RPL27, STAT5A, NSD1, ZNF14, FANCC, ZNF875, HSD17B14, ARID1B, NDUFV2, TGFBR3, FNBP1, APCDD1, ZNF718, ASAP2, RNF40, AEN, RNASE6, CYTL1, NOL4L, TMEM108, FAM53A, PHF19, TCEA3, SRSF10, TCF4, PPM1G, IRX4, CDC14B, B4GALNT1, ANKRD44, BCR, SERPINF1, NREP, NECAP2, HSPA1L, NEMP1, ZNF84, KCNA2, PYGB, LRRC25, HES6, GPR101, ALKAL2, PPP4R4, EDAR, OSBPL5, DAPK1, DEFB115, LCP1, SLC38A4, NACC2, RHOF, NSD3, H2AC25, MCHR1, HIC1, SLC25A3, LAIR1, CERS6, DNMT3A, FAM3C, ENPP5, PRSS22, C1QTNF1, HPD, PRAG1, MEIS1, SARAF, ADGB, ERCC8, FAM241B, SOX8, INSIG2, HSPBP1, JDP2, NEGR1, ALPP, HEXB, PPIC, HOOK1, TMEM144, ATG5, SULT1A1, SLC1A6, ITK, UNC5C, ZNF717, MIB2, CHST12, TTLL10, AP3B2, OPLAH, ZNF2, PHLDA3, XRCC1, CD2, LYPD5, ZFP36L2, VGLL2, UACA, TIMP4, KAZALD1, PML, USP8, CPLANE2, ZNF853, PRSS33, HJURP, KIF5A, POTEA, INPP5D, RNF157, FSBP, PSMB7, LEFTY2, SH2D3C, DKKL1, ARHGAP1, COA6, PLPP4, FBXO27, KCNB2, GALR2, PDE3A, WNT10A, PDE8B, COX14, FTSJ1, HSPB1, TTLL12, PCDH10, PGPEP1L, PRSS55, GOLT1A, HECA, RPS24, UHRF1, TNFRSF1B, CCL25, RDX, GBP2, CHRNB3, ICA1, POLQ, SPHK2, SSPN, TUFM, DGKD, ZNF253, YY1, CORO6, ZNF540, AMOTL2, PLCB1, ST6GALNAC3, NTN1, SH3GL3, BMERB1, JARID2, MEGF9, NEUROD2, OR1F1, B3GNT6, HTR6, CRYL1, FRMD4B, ZNF701, PTPN4, PSMG2, CD164L2, PTGS1, RPL29, RAB11FIP5, TNXB, SPATA13, CNTLN, HLA-DQB1, SYT7, ZNF721, LHFPL2, AIF1L, NGDN, VLDLR, FKBP11, GPR68, RUVBL1, CMTM2, ZNF260, NDOR1, CREBBP, SLCO5A1, TTC34, LYL1, VWA5B1, HLA-C, MARCHF8, PKM, RTN4RL1, HENMT1, ONECUT2, DNASE2, DLX4, ZNF121, CHIT1, MLST8, CLEC18A, MEF2A, COBLL1, SLC46A1, CCDC158, CYCS, PLXDC1, GRAP2, ZNF461, FNDC3A, CRIP1, KCNS3, SCRN1, SHISA4, ETS1, UQCC4, ANKRD34B, SIX1, PLCL1, ZNF229, ITM2B, CD109, SH2D1A, QTMAN, PTCRA, TEX9, ASH2L, TRMO, TTC24, ZNF699, APRT, MUC4, EGFL7, SAMD3, C3orf52, TANC1, COA7, MEOX1, ZFYVE9, ZNF233, TRIM69, ZNF92, ZNF577, PDGFB, ANKRD30B, BIN3, ANKRD55, IER2, IRF8, NOC4L, DENND5B, CCNO, ZNF23, METRNL, ZNF649, NCK2, LIMS2, SGIP1, DNAJC1, RAP1GAP2, BCAT1, NEFM, SOAT2, SPAG6, EML1, ZNF521, BMP8B, TBC1D16, ETV3, NHLH2, BNC2, LLPH, DMD, SOCS6, CASTOR1, TNS2, GPR132, XRCC5, TBCEL, EXOC6, KHDRBS2, CACNA2D4, TBX18, CXCL3, MED15, CHD4, EDC3, PNMA5, ZNF782, PLK1, SV2C, STARD8, TRMT10B, SELENOV, TMEM17, RNF225, YBEY, RPL11, MLF1, CD44, ARL4C, HID1, CD93, MAP2K6, ALKBH5, RUBCNL, TPO, PIAS1, GGA1, KLF3, SEMA6A, ELAPOR1, FANCM, KLF9, STAP1, ARID5A, CHRM4, GAB1, COL13A1, EPHX3, RAET1L, VSTM4, ABCA7, ANKRD30BL, SNX5, IRF1, PAQR5, EXD3, UQCR11, PLAC9, FHL2, GMFG, AIFM2, NDN, PTPRM, CXCL2, ITGB8, SPATA24, ZNF496, FAM76A, GATA4, HMGB1, GLRB, RAB11FIP1, KCTD16, ADRB1, GARNL3, GALNT3, LMNTD2, ZNF444, GPC6, PMF1, SLC45A1, C2orf72, ZFHX3, FCHSD1, ZNF420, CTC1, EEF1G, ECI2, DHPS, FOXF2, EPDR1, GAPDH, ENTPD5, NRBP2, ABCG2, HESX1, CBX7, B4GALT6, EEF2K, NLRP14, SGSM1, ARHGAP23, PPP1R1C, CPT1A, SF1, UBE2Z, GP9, GRB10, SYTL3, RMDN3, SFTPD, SMARCE1, ASPM, ZNF17, NACA, PTP4A1, COL6A1, NPNT, DLC1, FOXE1, RPA3, RPL35A, EVL, COIL, CELF5, TMEM121B, EPHA7, OBP2B, CYP51A1, UCP3, IDH2, LYNX1, GGPS1, RPL9, KCNC2, TMPRSS6, PTPRF, RSPH4A, TEX44, E2F3, PYDC1, CXCL6, GMEB2, FGFBP2, MTHFD2, CA8, NDUFC2-KCTD14, UBXN10, TMEM132E, ABCD1, HPCAL4, NTSR1, CHMP7, WASF2, MPZL1, PEG10, TSPAN11, POTEH, DPP10, PRRC2B, JAKMIP2, DDIT3, MYL7, DIRAS2, GPR174, CDC42SE2, ADGRL2, SYT1, LAMB1, DNAH14, RNF213, DPPA4, TACC2, SPATA18, TUBB3, HTR4, FANCI, NIPAL4, IRX1, LPCAT2, ZNF846, CBX2, EPS8L2, SCN9A, ZDHHC19, TPTE, CORO1C, GCHFR, CRYBA2, FAAH, CNTN4, COBL, TSC22D3, TALDO1, KLHL14, GJD4, DGCR2, SLC13A5, RPP25, KHSRP, SH2D2A, GP5, FOXK2, LDB2, ANXA2R, FAR1, CRYBG2, PGK1, DSG2, LCN10, GALC, GPBP1, FBXW7, PARP11, ZNF93, AVPR1A, GABBR1, PRPSAP1, MANSC1, IRF2BPL, MTR, CD40LG, DLX1, CSPP1, MRPL54, HNRNPC, SYTL1, MYBL2, SYNE2, BICD2, TRIM61, CLEC4G, CRABP2, QPCTL, SEC14L1, RTL8B, ARAP3, MAP3K21, DLX2, SMAD5, GAREM1, GATAD2A, CHID1, TSPAN13, TMEM156, MTARC2, SIGLEC15, RHOBTB3, NIPSNAP2, TPCN1, NOPCHAP1, BMP2, ADCK1, CD226, NLK, TRIM58, TLX2, NRROS, YBX2, ROCK1, SURF4, FAM3B, CAST, MID2, SEMA4D, AGO2, KLF4, TMEM18, CA6, CKS2, CACNB2, CATIP, KIAA0040, BANK1, RRP8, GADD45B, POU3F4, SHISA7, NKX2-2, ANGPT1, EPB41L3, SLC25A1, COL2A1, SLURP1, NTNG2, ITGA5, RIMS1, SRBD1, HLA-B, CXCR4, PPP2R5C, TOMM20L, RESF1, MYORG, ZBTB20, BRCA2, TMEM74, IGFBP3, PIK3C2B, HNRNPD, SPIN4, PDGFA, GIMAP7, TMEM140, DLG3, ZNF624, OR4D9, UBP1, ARMC5, ALX3, BBC3, CAMKK1
